Gene lists read by software from the paper's tables and supplementary files (Rummagene). Names were converted to human gene symbols, whatever the organism studied; row order is not kept.

Genes (11): FAS TNFSF10 LTA CTSH RPS18 GZMA CTSB CTSC GAPDH FASLG NFE2L2
Column: Table1.docx-1-Gene_Symbol

Paper: PMC11986637
